Gene lists read by software from the paper's tables and supplementary files (Rummagene). Names were converted to human gene symbols, whatever the organism studied; row order is not kept.

Genes (6): TP53, PTPRC, CD68, CA9, PECAM1, MT-CO2
Column: PATH-252-384-s004.docx-0-Target
Caption: was performed using Autostainer Plus equipment (Dako). Antibodies are presented in supplementary material, Table **S2**  Table S2. Antibodies used for immunohistochemical staining  Click here for additional data file

Genes (173): SLC38A5, CLDN3, SLC17A1, MYEOV, ACSM2A, PSAT1, TNFRSF11B, LGALS2, SLC3A1, UBE2C, GIPC2, SLC2A2, FBXL16, HMGCS2, SULT1C4, FOLR1, CLDN2, SLC16A12, ADAM12, LYG1, AUTS2, GSTA1, PYCR1, MACC1, MFSD2A, GLYATL1, IL6, SLC17A3, PDZK1, TMEM125, PPP1R1A, EDN1, EDNRB, PTPRN, FMO2, MLXIPL, FTCD, SLC44A4, MOCOS, REG1B, PIGR, FMO1, HP, HAO2, COL4A3, PI3, SLC17A9, BIRC7, TCN1, IGFBP1, BBOX1, KRT7, SLC5A12, CDH16, CYP4A11, HAVCR1, SRPX2, NRP1, LRP2, AGXT2, ANGPTL3, AQP7, SLC5A10, CCL20, HHLA2, TOP2A, PLPP1, SLC22A2, PROM1, RIPOR3, VIL1, CYP1B1, SLC47A1, ASPG, SERPINA3, UGT2B7, GLYAT, CXCL5, PPARGC1A, CYS1, UCHL1, FGFR2, UGT2A3, LTF, ALDH1L1, ACE2, GATM, LGALS4, CYP2J2, F3, CUBN, ACADL, BTNL9, PTTG1, GFPT2, NKAIN4, TGFBI, SPOCK1, SMTNL2, PPDPFL, AQP1, ADAMDEC1, PLXNB3, ALDOB, ALDH1A2, GSTA2, ABI3BP, BKGD, ADIRF, GPM6A, KIF20A, NPR3, PTH2R, RRM2, PLOD2, MIOX, SLPI, IL1R2, KHK, GALNT15, SLC39A5, SLC17A4, TIMP3, PSAP, SERPINE1, CES3, ERICH5, MAGED4, ERBB3, SAA1, PKHD1, NDRG1, TSPAN1, FBLN1, REG1A, DDC, COL22A1, COL5A1, RAB3IP, SLCO2A1, TNNT1, PCBP3, NTN4, TPX2, LRP8, ACKR1, KL, CLTRN, FAXDC2, CTSB, GPR15LG, RARRES1, ENPP2, APLP1, EMX2, LOX, SLC6A13, CRB3, SCGN, AMN, SLC7A5, MAPT, FLNA, COL7A1, TMEM139, ACSM2B, NAT8, LDHA, TPP1, MAGED4B, UGT3A1, HLF, FXYD2
Column: PATH-252-384-s005.xlsx-Blad1-Ensembl_Gene_ID; PATH-252-384-s005.xlsx-Blad1-SYMBOL
Caption: were significantly upregulated and 115 downregulated (Figure 2C and listed in supplementary material, Table **S3**)  Table S3. List of 174 significantly differentially expressed genes in ccRCC_Beo compared with ccRCC_Bcc  Click here for additional data file

Paper: PMC7756750
